Gene lists read by software from the paper's tables and supplementary files (Rummagene). Names were converted to human gene symbols, whatever the organism studied; row order is not kept.

Genes (26): BAIAP2L2 ZNF101 PACRG NCALD JAKMIP3 PHYHIP MAPKAPK5 PDZD2 NCOA2 SIRPA FAM120B NIM1K DAAM2 ZNF16 RPS6KA5 KDM4B TBC1D5 ZFYVE28 LRRC7 PIWIL2 CSNK1G1 PICK1 BRF1 PLEKHG4B POLN ABLIM1
Column: 41586_2025_8922_MOESM11_ESM.xlsx-Supplementary_Table9-Unnamed_11

Genes (31): PKHD1 DLK1 C7orf25 DAGLB POLR1F CCDC38 TBX3 OR5AK2 IL1R2 AKAP4 CIT KCNIP4 GLI2 ZNF674 GOLGA8A CFAP141 SHROOM3 ACOT11 NUB1 EIF3B DACH1 ARL4A RPSA2 TNFSF14 DIP2C MELK RUNX1 CALB1 MYOM2 RAB5IF ADARB2
Column: 41586_2025_8922_MOESM13_ESM.xlsx-Supplementary_Table11-Unnamed_11

Paper: PMC12240836
